Gene lists read by software from the paper's tables and supplementary files (Rummagene). Names were converted to human gene symbols, whatever the organism studied; row order is not kept.

Genes (30): NTRK2, PDGFRA, FGFR3, EGFR, ROS1, BRAF, PTPN11, NF1, NTRK1, FGFR2, MET, ERRFI1, IRS2, FGFR1, HRAS, NRAS, ERBB2, ARAF, JAK2, PDGFRB, RET, KRAS, NTRK3, ERBB4, MAP2K1, RIT1, CBL, KIT, RAF1, ALK
Column: jcav12p5099.nxml--Gene
Caption: Table **2**  Alteration in RTK/RAS/RAF signalingROS1EGFRALKNF1METHER2NTRK3IRS2BRAFERBB4HRASPDGFRAPDGFRBRAF1CBLFGFR1FGFR2FGFR3KRASNTRK1NTRK2PTPN11JAK2RETRIT1ARAFERRFI1KITMAP2K1NRAS

Paper: PMC8317512
